Paper: PMC10024193
Gene lists read by software from the paper's tables and supplementary files (Rummagene). Names were converted to human gene symbols, whatever the organism studied; row order is not kept.

Column: mmc1.docx-0-Gene
Caption: Supplemental Tables S1 and S2
Genes (42): CDK2, CXCR1, CDKN1A, CDK6, BCL2, CDKN1B, PTBP1, CCR1, GAPDH, CDK4, NBN, NFKB1, CCR5, BCL2L1, TGFB1, RBM3, SRSF3, HPRT1, CDKN2A, BAK1, SRSF1, CXCL3, VEGFA, CXCL8, IL6, CCL7, TNFRSF10D, MCL1, BAX, KDR, IL6R, MMP3, CCL5, CXCL2, EGF, MAPK14, ACTB, MMP9, CDKN2D, CCL2, CXCR2, RBM22
